Paper: PMC10893143
Gene lists read by software from the paper's tables and supplementary files (Rummagene). Names were converted to human gene symbols, whatever the organism studied; row order is not kept.

Column: plants-13-00556.nxml-Table_1-Type
Genes (6): ASDURF, PFDN2, PFDN4, PFDN5, PFDN6, UXT
